Paper: PMC10851559
Gene lists read by software from the paper's tables and supplementary files (Rummagene). Names were converted to human gene symbols, whatever the organism studied; row order is not kept.

Column: 12864_2024_Article_10065.nxml-Table_1-Protein; 12864_2024_Article_10065.nxml-Table_2-Protein; 12864_2024_10065_MOESM2_ESM.xlsx-Table_S1-Unnamed_31; 12864_2024_10065_MOESM2_ESM.xlsx-Table_S2-Unnamed_31
Genes (43): CXCL5, AXIN1, CD6, CD244, CCL20, HGF, CD5, SIRT2, CST5, TNFSF11, CXCL9, LTA, CCL3, CCL19, CD8A, CD40, OSM, DNER, CXCL11, CCL25, KITLG, VEGFA, SULT1A1, CXCL10, TNFRSF11B, IL7, IL6, CDCP1, IL18, CXCL6, CCL11, ADA, CXCL1, CXCL8, TNFRSF9, TNFSF12, IL10, CCL28, TNFSF10, CX3CL1, CCL4, TNFRSF14, CCL23

Column: 12864_2024_10065_MOESM2_ESM.xlsx-Table_S1-Unnamed_1; 12864_2024_10065_MOESM2_ESM.xlsx-Table_S1-Unnamed_12; 12864_2024_10065_MOESM2_ESM.xlsx-Table_S2-Unnamed_12
Genes (43): CST5, CD40, CD6, IL18, CXCL10, LTA, KITLG, CD5, CCL11, CCL20, HGF, CXCL11, CD244, CXCL5, CCL3, CCL25, IL7, CXCL6, CD8A, TNFSF14, CCL19, CCL4, TNFSF10, DNER, TNFRSF9, TNFSF12, CXCL9, TNFRSF11B, VEGFA, IL6, SULT1A1, SIRT2, ADA, OSM, CXCL8, IL10, TNFSF11, AXIN1, CXCL1, CCL28, CX3CL1, CDCP1, CCL23

Column: 12864_2024_10065_MOESM2_ESM.xlsx-Table_S2-Unnamed_1
Genes (42): DNER, TNFRSF9, IL10, CCL23, TNFSF10, CD40, SULT1A1, IL18, IL7, AXIN1, CD5, LTA, OSM, CXCL11, CCL19, CST5, TNFSF12, ADA, KITLG, VEGFA, CCL20, SIRT2, CCL11, CD6, TNFSF11, CXCL1, CXCL5, TNFSF14, CCL28, IL6, CCL3, CD244, TNFRSF11B, CCL25, CXCL8, CXCL10, CDCP1, CCL4, HGF, CD8A, CX3CL1, CXCL9

Column: 12864_2024_10065_MOESM2_ESM.xlsx-Table_S3-Unnamed_10
Genes (5): IL10RB, CCL25, IL18RAP, CD6, ITGAV

Column: 12864_2024_10065_MOESM2_ESM.xlsx-Table_S4-Unnamed_10
Genes (9): LPP, CD6, SRD5A2, IL10RB, IL18RAP, CNOT10, CCL8, ELAVL1, LILRB5

Column: 12864_2024_10065_MOESM2_ESM.xlsx-Table_S7-Table_S7_List_of_TFs_enriched_or_linked_to_male-specific_pQTL_variants; 12864_2024_10065_MOESM2_ESM.xlsx-Table_S8-Table_S8_List_of_TFs_enriched_or_linked_to_female-specific_pQTL_variants
Genes (113): PLAG1, HNF1A, TFAP2A, ELK4, E2F6, SP1, PPARG, JUN, GATA3, NR2F1, NR3C1, DUX4, KLF5, MAFK, FOXP1, EHF, JUNB, SOX10, ESRRA, NFATC2, ZEB1, HNF4A, TCF7L2, GABPA, USF1, PAX5, RUNX1, BRCA1, CDX2, USF2, FOXD1, MAFF, SREBF2, ELK1, HNF1B, TBP, FOXP2, NFYB, RFX5, SPIB, ESR2, E2F1, THAP1, NFKB1, NRF1, NFYA, EGR2, ZNF354C, HSF1, SP2, FOXL1, FOSL2, SREBF1, JUND, SRY, GATA2, NR2C2, FOXI1, ELF1, PBX1, CEBPB, E2F3, FOSL1, STAT3, NFIL3, TEAD1, RUNX2, E2F4, RFX2, TBXT, FOXH1, ESR1, FOXA1, EGR1, NR4A2, SRF, HOXA5, REL, NFIC, FOXF2, CREB1, MAX, IRF1, MEF2C, HNF4G, YY1, EBF1, TP53, TP63, ARID3A, RELA, FLI1, TFAP2C, HLF, MEF2A, CTCF, PRDM1, INSM1, NHLH1, ELF5, POU2F2, FOS, FOXC1, CEBPA, ZBTB33, HINFP, REST, ZNF263, FOXO3, STAT1, FEV, SOX9, NKX3-1
